Gene lists read by software from the paper's tables and supplementary files (Rummagene). Names were converted to human gene symbols, whatever the organism studied; row order is not kept.

Genes (112): ABCB4, ACVRL1, ADM, AGER, AHR, ANXA7, APP, BCL2, BCL3, BID, BMP2, BMP7, BRD4, CBX5, CCR5, CD38, CD44, CDH1, CDKN1B, CR1L, CXCL8, CYP1B1, DICER1, DNMT3A, DPP4, E2F1, EBI3, EGR1, EHF, EPAS1, EPO, F2, FLT1, FOXA1, FOXL2, FOXO1, GATA1, GATA3, GDF2, GLI1, GLIS2, HLX, HMGA1, HTT, IFNAR1, IFNB1, IFNG, IFNL1, IKBKB, IL10RA, IL11, IL5, IL6, IL6R, ITGAV, KDM5A, KITLG, KRAS, LIF, LMNA, LMNB1, MAP3K1, MAP4K4, MAPK8, MAPK9, MDM2, MTPN, MYC, MYCN, MYD88, NME1, NRF1, PAX3, PAX7, PDGFC, PDLIM2, POR, PRKCB, PRL, PTGS2, RAPGEF3, RBL2, RELA, RGS2, SEMA7A, SHH, SMAD3, SMAD7, SMARCA4, SOCS6, SPDEF, STAT4, TAB1, TCF7L2, TET2, TFEB, TGFB1, TGFB3, THRB, TICAM1, TNFSF12, TP53, TP63, TRAF6, TWIST1, USF1, VCAN, WNT1, WNT3A, WT1, ZBED6, ZBTB20
Column: pone.0204197.s008.xlsx-Table_S4-S4_TABLE_-_OPERON_-_IPA_-_UPSTREAM_REGULATORS
Caption: Z-scores >2 or <-2 during at least one phase of differentiation are shown in **S4 Table**  IPA Upstream regulator analysis of significantly regulated transcripts identified by microarray.Gene symbol and activation z-score are shown for all upstream regulators with activation z-score >2 or <-2 in the D2 vs D5, D5 vs D10, and D10 vs D28 pairwise comparisons.(XLSX)  Click here for additional data file

Genes (885): ABCE1, ABHD12, ABI3, ABRACL, ACADM, ACAT2, ACKR4, ACSL3, ACSS2, ACTR2, ACTR3, ACTR8, ACVR1, ADH1C, ADH7, ADIPOQ, AFF1, AGGF1, AGT, AIG1, AK3, AKAP12, AKR1A1, AKR1B1, AKR7A2, ALAS1, ALDH3B1, ALDH5A1, ALKBH8, AMOTL2, ANK3, ANKRD10, ANKRD46, ANTXR1, ANXA2, ANXA3, APEX1, APIP, APLN, APOD, APOL6, AQP1, AQP5, AREL1, ARF5, ARF6, ARHGAP23, ARHGDIB, ARL16, ARL2, ARMCX2, ARMCX3, ARPC5L, ARPP19, ARPP21, ARRDC5, ASB17, ASPA, ASPSCR1, ATP10A, ATP1B1, ATP1B3, ATP2A2, ATP5F1B, ATP5MJ, ATP5MK, ATRAID, B2M, B3GALT4, B3GNT2, BABAM2, BACC1, BANF1, BASP1, BCAT1, BCL7B, BCL7C, BCR, BEX3, BICC1, BLOC1S2, BPHL, BSG, BTN1A1, C10orf88, C11orf58, C11orf98, C19orf12, C1D, C1GALT1C1, C1R, C1S, C3orf70, C8orf82, CA13, CA9, CACNA1G, CALML4, CAPN9, CARNS1, CASP6, CATSPERG, CBFB, CBR4, CBX7, CBX8, CCAR1, CCDC124, CCDC28B, CCDC47, CCDC71L, CCDC80, CCL5, CCN5, CCNG1, CCT3, CD200, CD2BP2, CD302, CD34, CD44, CD63, CD80, CD9, CDC16, CDC25C, CDC42EP2, CDH11, CDKAL1, CDX2, CEBPA, CEBPD, CEBPZ, CEMIP, CENPV, CFL2, CGREF1, CH25H, CHCHD3, CHD3, CHRD, CHRDL1, CHST1, CHUK, CIB1, CILP2, CISD2, CKS1B, CLCN4, CLDN1, CLDN8, CLDND1, CLEC3B, CLMP, CMTM3, CMTM6, CNBP, CNMD, CNPY2, COL11A1, COL15A1, COL16A1, COL18A1, COL24A1, COL4A1, COL4A2, COL5A3, COLEC12, COMMD1, COP1, COPG1, COX18, COX4I1, COX6A1, COX7A2, CP, CPQ, CRABP2, CREB3L1, CREBZF, CRIM1, CRLF3, CRYBG1, CRYZ, CSN3, CSNK1G1, CSPG5, CSRP2, CST3, CST6, CTSD, CTSH, CTSV, CUTA, CUX2, CXCL12, CXXC5, CYB5A, CYP1B1, CYRIB, CYTH1, CYTH3, DAPK2, DBI, DBNDD2, DCAF7, DCLRE1B, DCN, DDB2, DDX19A, DDX27, DDX51, DHCR7, DHRS3, DIO2, DIPK1A, DKK2, DMAC1, DMAC2L, DMP1, DNAJA1, DNAJC10, DNAJC4, DOK1, DPAGT1, DPH1, DPP7, DPPA4, DPYSL2, DRAP1, DROSHA, DUOXA1, DUSP28, DYNLRB1, DYSF, ECHDC3, ECM1, ECRG4, EEF1E1, EHD3, EIF1AY, EIF3H, EIF4A2, EIF4G2, ELOVL2, ELOVL7, EMC10, EMD, ENAH, ENPP2, EPDR1, EPPIN-WFDC6, ESD, EXOSC1, EXOSC6, F13A1, F3, F7, FAH, FAM216A, FAM3C, FAM43A, FAM78B, FANCL, FARP1, FBLN5, FBLN7, FBXL15, FBXL6, FBXO33, FBXO6, FCF1, FCGRT, FDPS, FDXR, FGF1, FGF18, FIS1, FJX1, FKBP1B, FKBP4, FKBP7, FLNB, FLT1, FMOD, FNBP1, FOSL2, FOXP4, FRMD6, FUCA1, FXYD1, FYRD1, GABARAP, GADD45B, GADD45G, GANC, GAS6, GATAD2A, GATM, GBE1, GCAT, GCLM, GDE1, GEM, GGA2, GGACT, GGT5, GHRH, GJA1, GK2, GLUL, GNAO1, GNG2, GOLM1, GOSR2, GPA33, GPC1, GPER1, GPM6B, GPNMB, GPX4, GRAMD2B, GREM1, GRHPR, GSTM3, GSTO1, GTPBP3, H1-2, HABP4, HACD2, HADHB, HAS2, HDAC11, HDAC5, HDDC3, HDGF, HES6, HEXA, HEXIM1, HFE, HIGD1A, HINT1, HIPK1, HLA-A, HLX, HNRNPA0, HNRNPD, HNRNPF, HNRNPH1, HOGA1, HOMER3, HSD11B1, HSD17B8, HSPA8, HSPB2, HTRA1, HVCN1, HYCC1, HYPK, ICA1L, ICAM5, ID1, ID2, ID3, IDH2, IFT122, IGDCC4, IGF1R, IGF2, IGFBP5, IGFBP6, IKZF5, IL11RA, IL17RD, IL33, IL33R, IL34, ING2, INO80B, INTS13, IQGAP1, IRAK1, IRF3, ISCU, ISG15, ISLR, ITGA5, ITGA6, ITGB5, ITGBL1, ITM2B, ITM2C, ITPK1, ITPR2, IZUMO4, JMJD7, KCMF1, KCNK2, KCNMA1, KCTD2, KDM1A, KIF1C, KIF21A, KIFC3, KITLG, KLF15, KLHL30, KLHL5, KPNB1, KTI12, LAPTM4B, LBH, LCA5, LDHD, LINS1, LITAF, LMNB1, LMO4, LRCH4, LRPAP1, LRRC59, LSM3, LSP1, LTA4H, LTBP1, LTBP2, LTBP3, LTBP4, LTO1, LXN, LYN, LYRM1, LZTR1, LZTS2, MACROD1, MAFG, MAGIX, MAGT1, MAL, MANBA, MANF, MAP1LC3B, MAP4K4, MAP7D1, MARCHF2, MAST4, MAT2A, MATN2, MCEE, MCUB, MDP1, ME3, MED21, MEGF10, MERTK, METTL26, METTL9, MFAP5, MFGE8, MGLL, MIF, MINPP1, MIPEP, MMD, MMP13, MMP14, MMP2, MOSPD1, MPHOSPH6, MPV17, MRC2, MRGPRF, MRPL34, MRPL40, MRPL46, MRPL51, MSMO1, MTARC2, MTCL1, MUSTN1, MYLIP, NADK, NAGA, NAGLU, NDUFA12, NDUFA5, NDUFAF2, NDUFB8, NDUFS2, NEDD1, NEIL1, NEK7, NEK8, NEMF, NENF, NEU1, NFKBIB, NGF, NIFK, NINJ1, NIPAL1, NKAIN1, NME2, NME3, NOC2L, NOP10, NOP58, NOTCH1, NPDC1, NPR3, NRAP, NREP, NRIP1, NSDHL, NSMF, NT5C, NT5E, NUCB1, NUDT19, NUDT8, NUFIP1, OARD1, OAZ2, OCIAD2, ODC1, OLFM1, OMD, OPN4, OR2S2, ORC6, ORMDL3, OSMR, OSTC, OSTF1, OXLD1, P2RX4, P2RX5, P3H3, PAK1, PAPPA, PARP8, PCBD2, PCGF2, PCGF6, PCSK2, PCYT2, PDCD10, PDGFRA, PDIA6, PELO, PEX7, PF4, PGAM5, PGGHG, PHLDA1, PHOSPHO2, PIGY, PIK3R2, PINK1, PIP4K2C, PKD1, PKIG, PKP2, PLA2G7, PLAA, PLAT, PLEKHA2, PLEKHF1, PLEKHO1, PLK2, PLOD1, PLPP3, PLS3, PLVAP, PLXDC1, PLXNA1, PLXNA2, PLXND1, PMEPA1, PMP22, PNN, PNP, POLG, POLR1B, POLR2K, POP1, PORCN, POU6F1, PPFIBP2, PPIB, PPID, PPP1R11, PPP1R35, PRDM16, PRDM4, PRKCI, PRKD3, PRKN, PRMT1, PROS1, PRPS1, PRPSAP1, PRSS23, PSAP, PSAPL1, PSAT1, PSIP1, PSMB2, PSMB5, PSMD9, PTBP3, PTGES3, PUF60, PURB, QDPR, R3HDM2, RAB11A, RAB12, RAB31, RAB3IL1, RABAC1, RABL3, RAD21, RAD9A, RALA, RALB, RALGPS2, RAMP1, RANBP1, RASA1, RASL11B, RASSF2, RBCK1, RBM10, RBMS2, RBPJ, RCN3, RCOR2, RDH14, REEP4, RELB, RESF1, RETREG1, RFTN2, RGS2, RHOD, RHOJ, RIN2, RLIM, RMDN1, RND2, RNF11, RNF112, RNF145, RNF157, RNF215, RNF26, RPF1, RPL13A, RPL22, RPL26, RPL8, RPS12, RPS19, RPS7, RPS8, RSPO1, RSRC1, RTCB, RTL8B, RTN3, RTN4R, RTP4, RUNX1T1, RYK, S1PR2, SAG, SAP30, SCAMP1, SCARB1, SCG2, SCML4, SCN4A, SCUBE2, SDC2, SDC4, SDF4, SEC63, SEH1L, SELENBP1, SELENOM, SELENOP, SELENOS, SEMA3B, SEPTIN9, SERINC3, SERPINB1, SERPINF1, SESN3, SETD3, SF3B3, SFRP2, SFXN1, SH3BP1, SH3GLB2, SH3PXD2A, SIK3, SIX1, SIX4, SLC10A3, SLC14A1, SLC16A9, SLC19A2, SLC22A1, SLC25A23, SLC25A35, SLC25A45, SLC25A46, SLC26A2, SLC29A1, SLC2A8, SLC37A2, SLC38A10, SLC44A1, SLC48A1, SLC6A6, SLC7A2, SLPI, SMAD6, SMARCC2, SMARCE1, SMIM14, SMOC2, SMOX, SMS, SNAPIN, SNRNP35, SNRNP48, SNRPA1, SNX16, SNX21, SNX5, SOAT1, SOCS2, SOCS3, SOD3, SORD, SOX11, SOX4, SPARC, SPATA18, SPATA24, SPATS1, SPCS2, SPP1, SPRY1, SQLE, SREBF1, SRP14, SRSF2, ST3GAL2, ST3GAL5, ST6GALNAC4, STARD7, STAT3, STEAP1, STEAP2, STEAP3, STIL, STK17B, STK39, STRN4, STX17, SWAP70, SYNC, SYNCRIP, SYNGR2, SYNJ2BP, TAF1D, TATDN3, TAX1BP1, TBX15, TCEA1, TCN2, TCP1, TENM4, TENT2, TERF1, TEX10, TEX14, TEX44, TGFB1, TGFB1I1, TGFB2, THUMPD2, TIAL1, TIMP1, TLCD1, TLCD3B, TM2D2, TM9SF3, TMBIM4, TMCO4, TMEM106B, TMEM128, TMEM134, TMEM140, TMEM143, TMEM150A, TMEM158, TMEM168, TMEM218, TMEM37, TMEM42, TMEM86A, TMX2, TNFRSF11B, TNFRSF12A, TNFRSF19, TNIP1, TNKS2, TNNC1, TNNT1, TNS1, TOP1, TP53, TP53INP2, TPI1, TPRG1L, TPST1, TPST2, TRANK1, TRPC5, TSC2, TSC22D2, TSPAN13, TSPAN3, TSPAN4, TTC19, TTC39B, TVP23B, TWSG1, TXN, TXNDC15, TXNIP, TXNRD2, UBE2I, UBN2, UBXN2A, UCK2, UGDH, UQCC2, URGCP, USB1, USE1, USP48, UTP20, VASN, VDAC1, VIRMA, VKORC1, VPS25, VPS36, VSTM5, VWA1, VWA5A, VWA7, WDR43, WHR1, WHRN, WWTR1, XPC, XPO1, XRN2, ZBTB7C, ZFAND5, ZHX3, ZMAT3, ZMYM3, ZNF112, ZNF219, ZNF326, ZNF423, ZNF503, ZNF740
Column: pone.0204197.s006.xlsx-Table_S2-S2_TABLE_-_Operon_Expression_and_SOM_clustering_data_for_Gene_Set_identified_by_ANOVA_p_0_005_1005_genes_FDR_8_8
Caption: the IPA Pathways Analysis system (https://analysis.ingenuity.com/), yielding 976 analyzable transcripts from the microarray dataset (**S2 Table**)  Operon V2.0 microarray expression data for 1005 significantly regulated transcripts.Gene symbol, accession number, gene name, mRNA abundance data, and z-standardized expression values are shown for triplicate determinations at each of four time points.(XLSX)  Click here for additional data file

Genes (307): ACTL6A, ADM, AGT, AKT1, ALOX12, ANGPT2, ANXA7, APCS, APP, AR, ARHGAP21, ARNT, ASXL1, ASXL2, ATF4, AVPR1A, BCL6, BDNF, BGN, BHLHE40, BMP2, BMP7, BNIP3L, BRD2, BTC, BTK, BTLA, C5, CALCA, CAMK4, CBX5, CCL19, CCL2, CD1D, CD40, CD40LG, CD69, CD70, CDC42, CDH4, CDKN1A, CEBPB, CHADL, CHUK, CLEC4E, CLEC4G, CNR1, CNTF, COL18A1, CREB3L1, CSF1, CSF1R, CSF2, CTBP1, CTNNB1, CX3CL1, CXCR1, CYP2J2, DACH1, DDR1, DNASE2, DNMT3B, DUSP1, EDN1, EGF, EGR2, EGR3, EIF4E, ELK1, ENG, ENTPD1, EPHB4, EPHB6, EPO, ERBB2, ESR1, ETS2, F2R, F2RL1, FABP5, FAS, FGF10, FGF2, FGF21, FKBP8, FLT1, FN1, FNDC5, FOS, FYB1, GADD45B, GATA2, GATA3, GATA6, GCG, GH1, GJA1, GLI1, GLI2, GMNN, GNAS, GSK3B, HAS2, HBEGF, HGF, HIC1, HIF1A, HMGA1, HOXC9, HRAS, HSF1, HTATIP2, ICAM1, ICOS, IFNG, IGF1, IGF2, IHH, IKBKB, IKBKE, IKBKG, IL12B, IL15, IL16, IL17A, IL17F, IL18, IL1A, IL1B, IL1RN, IL2, IL25, IL2RA, IL2RB, IL2RG, IL3, IL5, IL6, IL7, INS, INSIG1, IRF3, IRF4, IRS1, ITGA5, ITGAV, ITGB1, ITK, JUN, KAT2B, KDM8, KDR, KITLG, KLF10, KLF4, KRT17, LAMA5, LECT2, LEF1, LEP, LIF, LTB4R2, LTBP4, MAF, MAP2K1, MAP2K4, MAP3K7, MAPK1, MAPK11, MAPK3, MAPK8, MAPKAPK2, MBD2, MDK, MIF, MMP1, MMP12, MMP14, MNT, MRTFA, MTOR, MTPN, MYC, MYCN, MYD88, NCSTN, NEDD9, NF1, NFATC2, NFKB1, NFKBIA, NFKBID, NFKBIZ, NGF, NLRC4, NME1, NOG, NOS2, NOX1, NQO1, NR5A2, NUPR1, OGA, OSM, OXTR, PAX9, PDPK1, PELI1, PIK3R1, PIM3, PLAUR, POMC, POU5F1, PPP1R1B, PPRC1, PRKCA, PRKCB, PRKCE, PTEN, PTGER4, PTGS2, PTHLH, PTPRC, PTX3, RAC1, RBPJ, REL, RELA, RGS1, RHO, RHOA, RNASE2, RORA, RPS6KB1, RUNX2, S1PR3, SAFB, SCD, SCGB1A1, SENP1, SERPINE1, SERPINF1, SGPL1, SH3RF1, SHH, SIRT1, SIRT6, SMAD1, SMAD3, SMARCB1, SOX1, SOX3, SOX4, SP1, SP3, SPDEF, SPHK1, SPI1, SRC, SREBF1, STAT4, STAT5A, STAT5B, STAT6, STK17B, SUZ12, TBK1, TCF3, TCF4, TFAP2A, TGFA, TGFB1, TGFB3, TGFBR2, TICAM1, TIMP1, TLR2, TLR3, TLR4, TLR7, TLR9, TMSB4X, TNF, TNFRSF21, TNFSF10, TNFSF11, TNFSF15, TP73, TRAF3IP2, TRAF6, TRB, TREM1, TRIM24, TRPM2, TRPS1, TSLP, TXN, UCP1, VEGFA, VGLL3, VIPR1, VTN, WT1, WWOX, XBP1, YWHAZ, ZFP36
Column: pone.0204197.s010.xlsx-Table_S6-S6_TABLE_-_NANOSTRING_-_IPA_-_UPSTREAM_REGULATORS
Caption: z-scores >2 or <-2 during at least one phase of differentiation are shown in **S6 Table**  IPA Upstream regulator analysis of the NanoString dataset of bone-related genes.Gene symbol and activation z-score are shown for all upstream regulators with activation z-score >2 or <-2 in the D2 vs D5, D5 vs D10, and D10 vs D28 pairwise comparisons.(XLSX)  Click here for additional data file

Paper: PMC6319725
